Paper: PMC11310173
Gene lists read by software from the paper's tables and supplementary files (Rummagene). Names were converted to human gene symbols, whatever the organism studied; row order is not kept.

Column: Table1.XLSX-Sheet1-Supplementary_Table_S1_Mitochondria-related_genes_MRGs_was_gathered_from_MitoCarta_v3_0_and_Mitominer_v4_0_databases
Genes (1133): AADAT AARS2 AASS ABAT ABCA9 ABCB10 ABCB6 ABCB7 ABCB8 ABCD1 ABCD2 ABCD3 ABHD10 ABHD11 ACAA1 ACAA2 ACACA ACACB ACAD10 ACAD11 ACAD8 ACAD9 ACADL ACADM ACADS ACADSB ACADVL ACAT1 ACCS ACLY ACO2 ACOD1 ACOT11 ACOT13 ACOT2 ACOT7 ACOT9 ACP6 ACSF2 ACSF3 ACSL1 ACSL6 ACSM1 ACSM2A ACSM2B ACSM3 ACSM4 ACSM5 ACSS1 ACSS3 ADCK1 ADCK2 ADCK5 ADCY10 ADHFE1 AFG1L AFG3L2 AGK AGMAT AGPAT4 AGPAT5 AGXT AGXT2 AHCYL1 AIFM1 AIFM2 AIFM3 AK2 AK3 AK4 AKAP1 AKAP10 AKR1B10 AKR7A2 ALAS1 ALAS2 ALDH18A1 ALDH1B1 ALDH1L1 ALDH1L2 ALDH2 ALDH3A2 ALDH4A1 ALDH5A1 ALDH6A1 ALDH7A1 ALDH9A1 ALKBH1 ALKBH7 AMACR AMT ANGEL2 ANTKMT APEX1 APOO APOOL ARF5 ARG2 ARL2 ARMC10 ARMCX1 ARMCX2 ARMCX3 ARMCX6 ASPNAT ATAD1 ATAD3A ATAD3B ATP23 ATP5F1A ATP5F1B ATP5F1C ATP5F1D ATP5F1E ATP5IF1 ATP5MC1 ATP5MC2 ATP5MC3 ATP5ME ATP5MF ATP5MF-PTCD1 ATP5MG ATP5MJ ATP5MK ATP5PB ATP5PD ATP5PF ATP5PO ATPAF1 ATPAF2 ATPSCKMT AUH AURKAIP1 BAD BAK1 BAX BBC3 BCAT2 BCKDHA BCKDHB BCKDK BCL2 BCL2A1 BCL2L1 BCL2L10 BCL2L11 BCL2L13 BCL2L2 BCO2 BCS1L BDH1 BID BIK BLOC1S1 BNIP3 BNIP3L BOK BOLA1 BOLA3 BPHL C15orf61 C1QBP C2orf69 C5orf63 C6orf136 C8orf82 CA5A CA5B CARS2 CASP3 CASP8 CASP9 CAT CBR3 CBR4 CCDC127 CCDC51 CCDC90B CDK5RAP1 CEP89 CHCHD1 CHCHD10 CHCHD2 CHCHD3 CHCHD4 CHCHD5 CHCHD6 CHCHD7 CHDH CHPT1 CISD1 CISD3 CKMT1A CKMT1B CKMT2 CLPB CLPP CLPX CLYBL CMC1 CMC2 CMC4 CMPK2 COA1 COA3 COA4 COA5 COA6 COA7 COA8 COASY COMT COMTD1 COQ10A COQ10B COQ2 COQ3 COQ4 COQ5 COQ6 COQ7 COQ8A COQ8B COQ9 COX10 COX11 COX14 COX15 COX16 COX17 COX18 COX19 COX20 COX4I1 COX4I2 COX5A COX5B COX6A1 COX6A2 COX6B1 COX6B2 COX6C COX7A1 COX7A2 COX7A2L COX7B COX7B2 COX7C COX8A COX8C COXFA4 COXFA4L3 CPOX CPS1 CPT1A CPT1B CPT1C CPT2 CRAT CRLS1 CROT CRY1 CRYZ CS CSKMT CYB5B CYB5R3 CYC1 CYCS CYP11A1 CYP11B1 CYP11B2 CYP24A1 CYP27A1 CYP27B1 D2HGDH DAP3 DARS2 DBI DBT DCAKD DCXR DDX28 DECR1 DELE1 DGLUCY DGUOK DHODH DHRS1 DHRS2 DHRS4 DHRS7B DHTKD1 DHX30 DIABLO DLAT DLD DLST DMAC1 DMAC2 DMAC2L DMGDH DMPK DNA2 DNAJA3 DNAJC11 DNAJC15 DNAJC19 DNAJC28 DNAJC30 DNAJC4 DNLZ DNM1L DTYMK DUS2 DUT EARS2 ECH1 ECHDC1 ECHDC2 ECHDC3 ECHS1 ECI1 ECI2 ECSIT EFHD1 EHHADH ELAC2 ENDOG EPHX2 ERAL1 ETFA ETFB ETFBKMT ETFDH ETFRF1 ETHE1 EXD2 EXOG FABP1 FAHD1 FAHD2A FAM162A FAM185A FARS2 FASN FASTK FASTKD1 FASTKD2 FASTKD3 FASTKD4 FASTKD5 FBXL4 FDPS FDX1 FDX2 FDXR FECH FH FHIT FIS1 FKBP10 FKBP8 FLAD1 FMC1 FOXRED1 FPGS FTH1 FTMT FUNDC1 FUNDC2 FXN GADD45GIP1 GARS1 GATB GATC GATD3 GATM GCAT GCDH GCSH GDAP1 GFER GFM1 GFM2 GHITM GLDC GLOD4 GLRX2 GLRX5 GLS GLS2 GLUD1 GLUD2 GLYAT GLYCTK GOLPH3 GOT2 GPAM GPAT2 GPD2 GPT2 GPX1 GPX4 GRHPR GRPEL1 GRPEL2 GRSF1 GSR GSTK1 GSTZ1 GTPBP10 GTPBP3 GTPBP6 GUF1 GUK1 HADH HADHA HADHB HAGH HAO2 HARS2 HCCS HDHD3 HDHD5 HEBP1 HEMK1 HIBADH HIBCH HIGD1A HIGD2A HINT1 HINT2 HINT3 HMGCL HMGCS2 HOGA1 HPDL HSCB HSD17B10 HSD17B4 HSD17B8 HSDL1 HSDL2 HSPA9 HSPD1 HSPE1 HTATIP2 HTD2 HTRA2 IARS2 IBA57 IDE IDH2 IDH3A IDH3B IDH3G IDI1 IFI27 IMMP1L IMMP2L IMMT ISCA1 ISCA2 ISCU ISOC2 IVD KARS1 KGD4 KMO KYAT3 L2HGDH LACTB LACTB2 LAP3 LARS2 LDHAL6B LDHB LDHD LETM1 LETM2 LETMD1 LIAS LIG3 LIPT1 LIPT2 LONP1 LRPPRC LYPLA1 LYPLAL1 LYRM1 LYRM2 LYRM4 LYRM7 LYRM9 MACROD1 MAIP1 MALSU1 MAOA MAOB MARCHF5 MARS2 MAVS MCAT MCCC1 MCCC2 MCCD1 MCEE MCL1 MCRIP2 MCU MCUB MCUR1 MDH2 ME2 ME3 MECR METAP1D METTL15 METTL17 METTL4 METTL5 METTL8 MFF MFN1 MFN2 MGARP MGME1 MGST1 MGST3 MICOS10 MICOS13 MICU1 MICU2 MICU3 MIEF1 MIEF2 MIGA1 MIGA2 MIMS1 MIMS2 MIPEP MISO1 MIX23 MLYCD MMAA MMAB MMADHC MMUT MOCS1 MPC1 MPC1L MPC2 MPST MPV17 MPV17L MPV17L2 MRM1 MRM2 MRM3 MRPL1 MRPL10 MRPL11 MRPL12 MRPL13 MRPL14 MRPL15 MRPL16 MRPL17 MRPL18 MRPL19 MRPL2 MRPL20 MRPL21 MRPL22 MRPL23 MRPL24 MRPL27 MRPL28 MRPL3 MRPL30 MRPL32 MRPL33 MRPL34 MRPL35 MRPL36 MRPL37 MRPL38 MRPL39 MRPL4 MRPL40 MRPL41 MRPL42 MRPL43 MRPL44 MRPL45 MRPL46 MRPL47 MRPL48 MRPL49 MRPL50 MRPL51 MRPL52 MRPL53 MRPL54 MRPL55 MRPL57 MRPL58 MRPL9 MRPS10 MRPS11 MRPS12 MRPS14 MRPS15 MRPS16 MRPS17 MRPS18A MRPS18B MRPS18C MRPS2 MRPS21 MRPS22 MRPS23 MRPS24 MRPS25 MRPS26 MRPS27 MRPS28 MRPS30 MRPS31 MRPS33 MRPS34 MRPS35 MRPS5 MRPS6 MRPS7 MRPS9 MRRF MRS2 MSRA MSRB2 MSRB3 MT-ATP6 MT-ATP8 MT-CO1 MT-CO2 MT-CO3 MT-CYB MT-ND1 MT-ND2 MT-ND3 MT-ND4 MT-ND4L MT-ND5 MT-ND6 MTARC1 MTARC2 MTCH1 MTCH2 MTERF1 MTERF2 MTERF3 MTERF4 MTFMT MTFP1 MTFR1 MTFR1L MTFR2 MTG1 MTG2 MTHFD1L MTHFD2 MTHFD2L MTHFS MTIF2 MTIF3 MTO1 MTPAP MTRES1 MTRF1 MTRF1L MTRFR MTX1 MTX2 MTX3 MUL1 MUTYH MYG1 MYO19 NADK2 NAGS NARS2 NAXD NAXE NBR1 NDUFA1 NDUFA10 NDUFA11 NDUFA12 NDUFA13 NDUFA2 NDUFA3 NDUFA5 NDUFA6 NDUFA7 NDUFA8 NDUFA9 NDUFAB1 NDUFAF1 NDUFAF2 NDUFAF3 NDUFAF4 NDUFAF5 NDUFAF6 NDUFAF7 NDUFAF8 NDUFB1 NDUFB10 NDUFB11 NDUFB2 NDUFB3 NDUFB4 NDUFB5 NDUFB6 NDUFB7 NDUFB8 NDUFB9 NDUFC1 NDUFC2 NDUFS1 NDUFS2 NDUFS3 NDUFS4 NDUFS5 NDUFS6 NDUFS7 NDUFS8 NDUFV1 NDUFV2 NDUFV3 NEU4 NFS1 NFU1 NGRN NIF3L1 NIPSNAP1 NIPSNAP2 NIPSNAP3A NIPSNAP3B NIT1 NIT2 NLN NLRX1 NME3 NME4 NME6 NMNAT3 NNT NOA1 NOCT NRDC NSUN2 NSUN3 NSUN4 NT5DC2 NT5DC3 NT5M NTHL1 NUBPL NUDT13 NUDT19 NUDT2 NUDT5 NUDT6 NUDT8 NUDT9 OAT OCIAD1 OCIAD2 OGDH OGDHL OGG1 OMA1 OPA1 OPA3 OSBPL1A OSGEPL1 OTC OXA1L OXCT1 OXCT2 OXLD1 OXNAD1 OXR1 OXSM PABPC5 PAICS PAM16 PANK2 PARK7 PARL PARS2 PC PCBD2 PCCA PCCB PCK2 PDE12 PDE2A PDF PDHA1 PDHA2 PDHB PDHX PDK1 PDK2 PDK3 PDK4 PDP1 PDP2 PDPR PDSS1 PDSS2 PET100 PET117 PEX11B PGAM5 PGS1 PHB1 PHB2 PHYH PICK1 PIF1 PIGBOS1 PINK1 PISD PITRM1 PLD6 PLGRKT PLPBP PLSCR3 PMAIP1 PMPCA PMPCB PNKD PNPLA8 PNPO PNPT1 POLB POLDIP2 POLG POLG2 POLQ POLRMT PPA2 PPIF PPM1K PPOX PPTC7 PRDX2 PRDX3 PRDX4 PRDX5 PRDX6 PRELID1 PRELID2 PRELID3A PRELID3B PREPL PRIMPOL PRKACA PRKN PRODH PRODH2 PRORP PRSS35 PRXL2A PTCD1 PTCD2 PTCD3 PTGES2 PTGR3 PTPMT1 PTRH1 PTRH2 PUS1 PUSL1 PXMP2 PXMP4 PYCR1 PYCR2 PYURF QDPR QRSL1 QTRT1 RAB24 RAB5IF RARS2 RBFA RCC1L RDH13 RDH14 RECQL4 REXO2 RFK RHOT1 RHOT2 RIDA RMDN1 RMDN3 RMND1 RNASEH1 ROMO1 RPIA RPUSD3 RPUSD4 RSAD1 RTL10 RTN4IP1 SAMM50 SARDH SARS2 SCO1 SCO2 SCP2 SDHA SDHAF1 SDHAF2 SDHAF3 SDHAF4 SDHB SDHC SDHD SDR39U1 SDSL SELENOO SEPTIN4 SERAC1 SERHL2 SETD9 SFXN1 SFXN2 SFXN3 SFXN4 SFXN5 SHMT2 SIRT3 SIRT4 SIRT5 SLC25A1 SLC25A10 SLC25A11 SLC25A12 SLC25A13 SLC25A14 SLC25A15 SLC25A16 SLC25A18 SLC25A19 SLC25A20 SLC25A21 SLC25A22 SLC25A23 SLC25A24 SLC25A25 SLC25A26 SLC25A27 SLC25A28 SLC25A29 SLC25A3 SLC25A30 SLC25A31 SLC25A32 SLC25A33 SLC25A34 SLC25A35 SLC25A36 SLC25A37 SLC25A38 SLC25A39 SLC25A4 SLC25A40 SLC25A41 SLC25A42 SLC25A43 SLC25A44 SLC25A45 SLC25A46 SLC25A47 SLC25A48 SLC25A5 SLC25A51 SLC25A52 SLC25A53 SLC25A6 SLC30A9 SLC8B1 SLIRP SMDT1 SMIM20 SMIM8 SNAP29 SND1 SOD1 SOD2 SPATA19 SPATA20 SPG7 SPHK2 SPHKAP SPIRE1 SPR SPRYD4 SPTLC2 SQOR SSBP1 STAR STARD7 STOM STOML2 STX17 STYXL1 SUCLA2 SUCLG1 SUCLG2 SUGCT SUOX SUPV3L1 SURF1 SYNJ2BP TACO1 TAMM41 TARS2 TCAIM TDRKH TEFM TFAM TFB1M TFB2M THEM4 THEM5 THG1L THNSL1 TIMCC TIMM10 TIMM10B TIMM13 TIMM17A TIMM17B TIMM21 TIMM22 TIMM23 TIMM29 TIMM44 TIMM50 TIMM8A TIMM8B TIMM9 TIMMDC1 TK2 TMEM11 TMEM126A TMEM126B TMEM143 TMEM14C TMEM177 TMEM186 TMEM205 TMEM65 TMEM70 TMLHE TOMM20 TOMM20L TOMM22 TOMM34 TOMM40 TOMM40L TOMM5 TOMM6 TOMM7 TOMM70 TOP1MT TOP3A TRAP1 TRIAP1 TRIT1 TRMT1 TRMT10C TRMT2B TRMT5 TRMT61B TRMU TRNT1 TRUB2 TSFM TSPO TST TSTD1 TTC19 TUFM TWNK TXN2 TXNRD1 TXNRD2 UCP1 UCP2 UCP3 UNG UQCC1 UQCC2 UQCC3 UQCC4 UQCR10 UQCR11 UQCRB UQCRC1 UQCRC2 UQCRFS1 UQCRH UQCRQ USP30 VARS2 VDAC1 VDAC2 VDAC3 VPS13D VWA8 WARS2 XPNPEP3 YARS2 YBEY YME1L1 YRDC

Column: Table1.XLSX-Sheet1-Unnamed_1
Genes (1617): AADAT AARD AARS2 AASS ABAT ABCA13 ABCA8 ABCA9 ABCB10 ABCB6 ABCB7 ABCB8 ABCC12 ABCD1 ABCD3 ABCE1 ABCF2 ABCG2 ABHD10 ABHD11 ABHD16A ACAA1 ACAA2 ACACB ACAD10 ACAD11 ACAD8 ACAD9 ACADL ACADM ACADS ACADSB ACADVL ACAT1 ACBD3 ACLY ACO2 ACOD1 ACOT1 ACOT13 ACOT2 ACOT7 ACOT8 ACOT9 ACP6 ACSF2 ACSF3 ACSL1 ACSL3 ACSL4 ACSL5 ACSL6 ACSM1 ACSM2A ACSM2B ACSM3 ACSM4 ACSM5 ACSM6 ACSS1 ACSS3 ACTB ACTN1 ACYP2 ADCK1 ADCK2 ADCK5 ADCY10 ADGB ADGRL2 ADHFE1 ADO ADPRS AFG1L AFG2A AFG3L2 AGK AGMAT AGPAT4 AGPAT5 AGXT AGXT2 AIFM1 AIFM3 AK2 AK3 AK4 AKAP1 AKAP10 AKR1B1 AKR1B15 AKR1C4 AKR7A2 AKT1 ALAS1 ALAS2 ALDH18A1 ALDH1B1 ALDH1L1 ALDH1L2 ALDH2 ALDH3A2 ALDH4A1 ALDH5A1 ALDH6A1 ALDH7A1 ALDH9A1 ALG5 ALKBH1 ALKBH3 ALKBH7 AMACR AMBRA1 AMPD2 AMT ANGEL2 ANKRD44 ANKRD61 ANTKMT ANXA1 ANXA10 ANXA2 ANXA6 AP2B1 AP2M1 APEX1 APEX2 APOO APOOL APTX ARG1 ARG2 ARGLU1 ARL2 ARL2BP ARL8B ARMC1 ARMC10 ARMCX1 ARMCX2 ARMCX3 ARMS2 ASAH1 ASAH2 ASB9 ASPDH ASPNAT ASS1 ATAD1 ATAD3A ATAD3B ATCAY ATG2B ATG4D ATIC ATP13A1 ATP5F1A ATP5F1B ATP5F1C ATP5F1D ATP5F1E ATP5IF1 ATP5MC1 ATP5MC2 ATP5MC3 ATP5ME ATP5MF ATP5MG ATP5MGL ATP5MJ ATP5MK ATP5PB ATP5PD ATP5PF ATP5PO ATP6V1A ATP7B ATPAF1 ATPAF2 ATPSCKMT ATRNL1 AUH AURKAIP1 BAD BAG2 BAG5 BAIAP3 BAK1 BAX BBC3 BBOX1 BCAT1 BCAT2 BCKDHA BCKDHB BCKDK BCL2 BCL2L1 BCL2L13 BCLAF3 BCO2 BCS1L BDH1 BLID BLOC1S1 BLOC1S2 BLTP3A BLTP3B BNIP1 BNIP3 BNIP3L BOLA1 BOLA3 BPHL BPNT1 BRI3BP BRINP3 BSG C14orf119 C15orf61 C15orf62 C19orf12 C1QBP C2orf69 C5orf63 C6orf136 C8orf82 CA5A CA5B CALR CALU CANX CAPN10 CAPRIN2 CARD19 CARS2 CBR4 CCDC127 CCDC182 CCDC191 CCDC51 CCDC90B CCS CCT6A CCT7 CD38 CDC25C CDIPT CDK1 CDK5RAP1 CEBPZOS CEND1 CEP89 CERK CFAP91 CHCHD1 CHCHD10 CHCHD2 CHCHD3 CHCHD4 CHCHD5 CHCHD6 CHCHD7 CHDH CIBAR1 CIMAP2 CISD1 CISD2 CISD3 CKMT1A CKMT1B CKMT2 CLIC1 CLIC4 CLIC5 CLPB CLPP CLPX CLTC CLUH CLYBL CMC1 CMC2 CMC4 CMPK2 CNKSR3 CNP CNPY2 COA1 COA3 COA4 COA5 COA6 COA7 COA8 COASY COMT COMTD1 COQ10A COQ10B COQ2 COQ3 COQ4 COQ5 COQ6 COQ7 COQ8A COQ8B COQ9 COX10 COX11 COX14 COX15 COX16 COX17 COX18 COX19 COX20 COX4I1 COX4I2 COX5A COX5B COX6A1 COX6A2 COX6B1 COX6B2 COX6C COX7A1 COX7A2 COX7A2L COX7B COX7B2 COX7C COX8A COX8C COXFA4 COXFA4L2 CPOX CPS1 CPT1A CPT1B CPT2 CRACDL CRAT CREB1 CRLS1 CRY1 CRYAB CRYZ CS CSE1L CSKMT CTPS2 CTU1 CTU2 CUEDC1 CUL2 CUTA CYB5A CYB5B CYB5R1 CYB5R3 CYBC1 CYC1 CYCS CYP11A1 CYP11B1 CYP11B2 CYP1A1 CYP24A1 CYP27A1 CYP27B1 D2HGDH DACT2 DAOA DAP3 DARS2 DBI DBT DCAF5 DCAKD DCXR DDIT4 DDOST DDT DDX28 DDX3X DECR1 DELE1 DENND2D DEPP1 DEPTOR DGLUCY DGUOK DHFR2 DHODH DHRS1 DHRS2 DHRS3 DHRS4 DHRS7 DHRS7B DHTKD1 DHX30 DHX32 DIABLO DISC1 DLAT DLD DLST DMAC1 DMAC2 DMAC2L DMGDH DMPK DNA2 DNAAF9 DNAJA1 DNAJA3 DNAJC11 DNAJC15 DNAJC19 DNAJC28 DNAJC30 DNAJC4 DNAJC5 DNLZ DNM1L DNM3 DNMT1 DNMT3A DOCK8 DOK4 DOK6 DPYSL4 DTNB DTYMK DUS2 DUSP18 DUSP21 DUSP26 DUT EARS2 ECH1 ECHDC1 ECHDC2 ECHDC3 ECHS1 ECI1 ECI2 ECSIT EEF1B2 EEF1G EEF2 EFHD1 EIF4EBP2 ELAC2 EMC2 EMC8 ENDOG ENO1 ENOSF1 ENTREP2 EPDR1 EPRS1 ERAL1 ERCC6L2 ESR2 ESYT1 ETF1 ETFA ETFB ETFBKMT ETFDH ETFRF1 ETHE1 EVI5L EXD2 EXOG FAAH FADS1 FADS2 FAHD1 FAHD2A FAHD2B FAM162A FAM171B FAM185A FAM194C FAM222A FANCG FARS2 FASTK FASTKD1 FASTKD2 FASTKD3 FASTKD4 FASTKD5 FBXL12 FBXL4 FBXO17 FDPS FDX1 FDX2 FDXR FECH FEN1 FGFR1OP2 FH FHIT FHL1 FIS1 FKBP10 FKBP11 FKBP2 FKBP4 FKBP8 FLAD1 FLVCR1 FMC1 FOXRED1 FPGS FSIP2 FTH1 FTL FTMT FUNDC1 FUNDC2 FXN G0S2 GADD45GIP1 GALK2 GANAB GAPDH GATB GATC GATD3 GATM GCAT GCDH GCSH GDAP1 GDAP1L1 GDPD1 GFER GFM1 GFM2 GGPS1 GHITM GJA1 GK GK2 GLDC GLOD4 GLOD5 GLRX2 GLRX5 GLS GLS2 GLUD1 GLUD2 GLUL GLYAT GLYCTK GM2A GMFB GMPPB GMPR GNB1 GNG5 GOLPH3 GOT2 GPAM GPAT2 GPD1 GPD2 GPT2 GPX1 GPX4 GRAMD4 GRHPR GRPEL1 GRPEL2 GRSF1 GSE1 GSR GSTA4 GSTK1 GSTM4 GSTP1 GSTZ1 GTPBP10 GTPBP3 GTPBP6 GTPBP8 GUF1 GUK1 HACD3 HACL2 HADH HADHA HADHB HAGH HARS2 HAX1 HCCS HDDC2 HDHD3 HDHD5 HEATR1 HEATR6 HEBP1 HELZ2 HEMK1 HIBADH HIBCH HIGD1A HIGD2A HINT2 HK1 HK2 HK3 HKDC1 HMGCL HMGCS2 HNRNPK HOGA1 HPDL HRK HSCB HSD17B10 HSD17B8 HSD3B2 HSDL1 HSDL2 HSP90AA1 HSP90AB1 HSP90B1 HSPA1A HSPA5 HSPA8 HSPA9 HSPB1 HSPD1 HSPE1 HTD2 HTRA2 HYOU1 IARS2 IBA57 ICA1L IDE IDH1 IDH2 IDH3A IDH3B IDH3G IDNK IER5L IFI27 IFI6 IFIT3 IMMP1L IMMP2L IMMT IMPA2 ISCA1 ISCA2 ISCU ISOC2 ITGA3 IVD KARS1 KCNJ1 KCNJ11 KCNMA1 KGD4 KIAA0930 KIAA1191 KIAA2013 KIF1B KLHDC9 KLHL29 KLK6 KMO KRT5 KYAT1 KYAT3 L2HGDH LACTB LACTB2 LAMC1 LAMTOR3 LAP3 LARS2 LDHD LETM1 LETM2 LETMD1 LIAS LIG3 LIPT1 LIPT2 LMAN1 LONP1 LRPPRC LRRC10 LRRC24 LRRC28 LRRC59 LRRK1 LRRK2 LSS LYPLA1 LYPLAL1 LYRM1 LYRM2 LYRM4 LYRM7 LYRM9 LYSMD2 M1AP MACROD1 MAIP1 MALSU1 MAOA MAOB MAPK1 MAPK11 MAPK12 MAPK3 MARS2 MAVS MCAT MCCC1 MCCC2 MCCD1 MCEE MCL1 MCU MCUB MCUR1 MDH2 ME2 ME3 MECR METAP1D METTL15 METTL17 METTL8 METTL9 MFF MFN1 MFN2 MGARP MGME1 MGST1 MGST3 MICOS10 MICOS13 MICU1 MICU2 MICU3 MIEF1 MIEF2 MIGA1 MIGA2 MIMS1 MIMS2 MIPEP MISO1 MIX23 MLEC MLX MLXIP MLYCD MMAA MMAB MMACHC MMADHC MMUT MOBP MOCS1 MOGS MORN1 MPC1 MPC2 MPG MPST MPV17 MPV17L2 MRM1 MRM2 MRM3 MRPL1 MRPL10 MRPL11 MRPL12 MRPL13 MRPL14 MRPL15 MRPL16 MRPL17 MRPL18 MRPL19 MRPL2 MRPL20 MRPL21 MRPL22 MRPL23 MRPL24 MRPL27 MRPL28 MRPL3 MRPL30 MRPL32 MRPL33 MRPL34 MRPL35 MRPL36 MRPL37 MRPL38 MRPL39 MRPL4 MRPL40 MRPL41 MRPL42 MRPL43 MRPL44 MRPL45 MRPL46 MRPL47 MRPL48 MRPL49 MRPL50 MRPL51 MRPL52 MRPL53 MRPL54 MRPL55 MRPL57 MRPL58 MRPL9 MRPS10 MRPS11 MRPS12 MRPS14 MRPS15 MRPS16 MRPS17 MRPS18A MRPS18B MRPS18C MRPS2 MRPS21 MRPS22 MRPS23 MRPS24 MRPS25 MRPS26 MRPS27 MRPS28 MRPS30 MRPS31 MRPS33 MRPS34 MRPS35 MRPS5 MRPS6 MRPS7 MRPS9 MRRF MRS2 MSRA MSRB2 MSRB3 MSTO1 MT-ATP6 MT-ATP8 MT-CO1 MT-CO2 MT-CO3 MT-CYB MT-ND1 MT-ND2 MT-ND3 MT-ND4 MT-ND4L MT-ND5 MT-ND6 MTCH1 MTCH2 MTCP1 MTERF1 MTERF2 MTERF3 MTERF4 MTFMT MTFP1 MTFR1 MTFR1L MTFR2 MTG1 MTG2 MTHFD1 MTHFD1L MTHFD2 MTHFD2L MTHFS MTIF2 MTIF3 MTO1 MTPAP MTRES1 MTRF1 MTRF1L MTRFR MTX1 MTX2 MTX3 MUL1 MUTYH MYCBP MYG1 MYH10 MYH9 MYL10 MYL6 MYO19 MYOM2 NADK2 NAGS NAPG NARS2 NAV2 NAXD NAXE NBR1 NDUFA1 NDUFA10 NDUFA11 NDUFA12 NDUFA13 NDUFA2 NDUFA3 NDUFA5 NDUFA6 NDUFA7 NDUFA8 NDUFA9 NDUFAB1 NDUFAF1 NDUFAF2 NDUFAF3 NDUFAF4 NDUFAF5 NDUFAF6 NDUFAF7 NDUFAF8 NDUFB1 NDUFB10 NDUFB11 NDUFB2 NDUFB3 NDUFB4 NDUFB5 NDUFB6 NDUFB7 NDUFB8 NDUFB9 NDUFC1 NDUFC2 NDUFS1 NDUFS2 NDUFS3 NDUFS4 NDUFS5 NDUFS6 NDUFS7 NDUFS8 NDUFV1 NDUFV2 NDUFV3 NEU4 NFS1 NFU1 NGB NGRN NIF3L1 NIPSNAP1 NIPSNAP2 NIPSNAP3A NIPSNAP3B NIT1 NIT2 NKTR NLN NLRX1 NME1 NME1-NME2 NME3 NME4 NME6 NMNAT3 NNT NOA1 NOL3 NOL7 NOMO1 NOX4 NQO1 NR3C1 NSUN3 NSUN4 NT5DC2 NT5DC3 NT5M NUBPL NUCB2 NUDT13 NUDT19 NUDT2 NUDT6 NUDT8 NUDT9 OAS1 OAT OCIAD1 OCIAD2 OGDH OGDHL OGG1 OGT OMA1 OPA1 OPA3 OSGEPL1 OTC OTULIN OTX2 OXA1L OXCT1 OXCT2 OXLD1 OXNAD1 OXR1 OXSM P2RY1 P2RY12 P4HA1 P4HB PABPC5 PACS2 PAICS PAIP2B PAK5 PAM16 PANK2 PAPSS1 PAPSS2 PARK7 PARL PARP1 PARS2 PC PCBD2 PCCA PCCB PCK2 PCMT1 PDE12 PDE2A PDF PDHA1 PDHA2 PDHB PDHX PDIA3 PDK1 PDK2 PDK3 PDK4 PDP1 PDP2 PDPR PDSS1 PDSS2 PET100 PET117 PGAM5 PGAP4 PGK1 PGRMC2 PGS1 PHB1 PHB2 PHKA1 PHYHIPL PHYKPL PIF1 PIN4 PINK1 PISD PITRM1 PJVK PKM PLD6 PLGRKT PLIN5 PLPBP PMAIP1 PMPCA PMPCB PNKD PNKP PNPLA4 PNPLA8 PNPO PNPT1 POLDIP2 POLG POLG2 POLRMT POR PPA2 PPIB PPIF PPM1K PPOX PPP1CC PPP1R12B PPP1R14A PPP1R15A PPP1R27 PPTC7 PRDX1 PRDX2 PRDX3 PRDX4 PRDX5 PRDX6 PRELID1 PRELID2 PRELID3A PRELID3B PREPL PRIMPOL PRKACA PRKCA PRKCE PRODH PRODH2 PRORP PRR5L PRUNE2 PRXL2A PSAP PSEN1 PSMB3 PSTK PTCD1 PTCD2 PTCD3 PTCHD4 PTGES2 PTGR3 PTPMT1 PTPN11 PTRH1 PTRH2 PTS PUS1 PUS10 PUSL1 PXMP2 PYCARD PYCR1 PYCR2 PYROXD2 PYURF QDPR QRSL1 QSOX2 QTRT1 QTRT2 RAB10 RAB11B RAB11FIP5 RAB1B RAB21 RAB24 RAB32 RAB35 RAB3A RAB3D RAB40AL RAB5C RAB7A RACK1 RAD51 RAD51C RAI14 RALA RANBP6 RAP1B RARS1 RARS2 RBFA RCC1L RCN2 RDH13 RDH14 REM1 REXO2 RFK RHOA RHOT1 RHOT2 RICTOR RIDA RIMS3 RIPK3 RMDN1 RMDN3 RMND1 RNASEH1 RNASEL RNF144B RNF185 ROMO1 RPIA RPL10 RPL10A RPL13 RPL18 RPL18A RPL23 RPL3 RPL30 RPL31 RPL32 RPL34 RPL35A RPL36 RPL4 RPL5 RPL6 RPL7 RPL8 RPLP0 RPLP2 RPN1 RPN2 RPS10 RPS13 RPS14 RPS15A RPS16 RPS17 RPS18 RPS19 RPS3 RPS6KA6 RPS6KB1 RPS8 RPS9 RPUSD2 RPUSD3 RPUSD4 RRBP1 RSAD1 RTKN RTN4IP1 RUNDC3B RUVBL2 SACM1L SAMM50 SAR1A SAR1B SARDH SARM1 SARS2 SAT2 SCARB2 SCCPDH SCO1 SCO2 SCP2 SDHA SDHAF1 SDHAF2 SDHAF3 SDHAF4 SDHB SDHC SDHD SDR39U1 SECISBP2 SELENOO SERAC1 SERHL2 SETD9 SFXN1 SFXN2 SFXN3 SFXN4 SFXN5 SH3BP5 SH3GLB1 SHC1 SHMT2 SIAH3 SIRT3 SIRT4 SIRT5 SLC11A2 SLC22A4 SLC25A1 SLC25A10 SLC25A11 SLC25A12 SLC25A13 SLC25A14 SLC25A15 SLC25A16 SLC25A18 SLC25A19 SLC25A2 SLC25A20 SLC25A21 SLC25A22 SLC25A23 SLC25A24 SLC25A25 SLC25A26 SLC25A27 SLC25A28 SLC25A29 SLC25A3 SLC25A30 SLC25A31 SLC25A32 SLC25A33 SLC25A34 SLC25A35 SLC25A36 SLC25A37 SLC25A38 SLC25A39 SLC25A4 SLC25A40 SLC25A41 SLC25A42 SLC25A43 SLC25A44 SLC25A45 SLC25A46 SLC25A47 SLC25A48 SLC25A5 SLC25A51 SLC25A52 SLC25A53 SLC25A6 SLC27A1 SLC27A2 SLC27A3 SLC30A9 SLC35B3 SLC35E1 SLC35F6 SLC37A4 SLC44A1 SLC44A5 SLC8A3 SLC8B1 SLC9A6 SLC9B2 SLIRP SLIT3 SMCP SMDT1 SMIM12 SMIM20 SMIM8 SMURF1 SMYD5 SNAP29 SNCA SND1 SNPH SOD1 SOD2 SPART SPATA18 SPATA19 SPATA20 SPATA2L SPCS2 SPG7 SPHKAP SPNS1 SPR SPRYD4 SPSB3 SPTLC2 SQOR SRBD1 SRC SRPRB SSBP1 SSR4 STAR STARD13 STARD7 STAT3 STOML2 STX17 STXBP1 SUCLA2 SUCLG1 SUCLG2 SUGCT SUOX SUPV3L1 SURF1 SYBU SYNJ2BP TACO1 TAF3 TAL2 TAMM41 TANC2 TANGO2 TARS2 TAT TBC1D15 TBC1D32 TBC1D9 TBC1D9B TCAIM TCHP TCIRG1 TDRD7 TDRKH TECR TEFM TERT TEX47 TFAM TFB1M TFB2M TFRC THAP3 THEM4 THEM5 THG1L THNSL1 TIMCC TIMM10 TIMM10B TIMM13 TIMM17A TIMM17B TIMM21 TIMM22 TIMM23 TIMM23B TIMM29 TIMM44 TIMM50 TIMM8A TIMM8B TIMM9 TIMMDC1 TK2 TM9SF4 TMBIM6 TMED10 TMED9 TMEM11 TMEM126A TMEM126B TMEM141 TMEM143 TMEM144 TMEM14C TMEM160 TMEM177 TMEM186 TMEM223 TMEM242 TMEM256 TMEM263 TMEM65 TMEM69 TMEM70 TMLHE TMTC1 TMTC3 TMX1 TMX2 TOMM20 TOMM20L TOMM22 TOMM34 TOMM40 TOMM40L TOMM5 TOMM6 TOMM7 TOMM70 TOP1MT TOP3A TP53AIP1 TPI1 TPP1 TRABD TRAF6 TRAP1 TRIAP1 TRIM42 TRIT1 TRMT10C TRMT11 TRMT2B TRMT5 TRMT61B TRMU TRNT1 TRPC4AP TRUB2 TSFM TSPO TSPOAP1 TST TSTD1 TTC19 TTC24 TTC32 TUBA1A TUBB TUBB3 TUFM TUSC2 TUSC3 TWNK TXN2 TXNDC12 TXNRD2 TYMP TYMS UBA1 UBE2H UBE2N UBE3B UBIAD1 UBL4B UCP1 UCP2 UCP3 UNG UQCC1 UQCC2 UQCC3 UQCC4 UQCC5 UQCR10 UQCR11 UQCRB UQCRC1 UQCRC2 UQCRFS1 UQCRH UQCRQ USP30 USP34 USP42 USP54 USP9Y VAMP1 VAPB VARS1 VARS2 VAT1 VDAC1 VDAC2 VDAC3 VIM VPS13A VPS13D VRK2 VWA8 WARS2 WASF1 WDR31 WDR81 WSB1 WSCD1 WSCD2 XAF1 XPNPEP3 XRCC3 YARS2 YBEY YIF1B YJEFN3 YME1L1 YRDC YWHAE YWHAH YWHAQ YWHAZ ZBED8 ZDHHC8 ZNG1B ZZEF1

Column: Table1.XLSX-Sheet1-Unnamed_2
Genes (1693): AADAT AARD AARS2 AASS ABAT ABCA13 ABCA8 ABCA9 ABCB10 ABCB6 ABCB7 ABCB8 ABCC12 ABCD1 ABCD2 ABCD3 ABCE1 ABCF2 ABCG2 ABHD10 ABHD11 ABHD16A ACAA1 ACAA2 ACACA ACACB ACAD10 ACAD11 ACAD8 ACAD9 ACADL ACADM ACADS ACADSB ACADVL ACAT1 ACBD3 ACCS ACLY ACO2 ACOD1 ACOT1 ACOT11 ACOT13 ACOT2 ACOT7 ACOT8 ACOT9 ACP6 ACSF2 ACSF3 ACSL1 ACSL3 ACSL4 ACSL5 ACSL6 ACSM1 ACSM2A ACSM2B ACSM3 ACSM4 ACSM5 ACSM6 ACSS1 ACSS3 ACTB ACTN1 ACYP2 ADCK1 ADCK2 ADCK5 ADCY10 ADGB ADGRL2 ADHFE1 ADO ADPRS AFG1L AFG2A AFG3L2 AGK AGMAT AGPAT4 AGPAT5 AGXT AGXT2 AHCYL1 AIFM1 AIFM2 AIFM3 AK2 AK3 AK4 AKAP1 AKAP10 AKR1B1 AKR1B10 AKR1B15 AKR1C4 AKR7A2 AKT1 ALAS1 ALAS2 ALDH18A1 ALDH1B1 ALDH1L1 ALDH1L2 ALDH2 ALDH3A2 ALDH4A1 ALDH5A1 ALDH6A1 ALDH7A1 ALDH9A1 ALG5 ALKBH1 ALKBH3 ALKBH7 AMACR AMBRA1 AMPD2 AMT ANGEL2 ANKRD44 ANKRD61 ANTKMT ANXA1 ANXA10 ANXA2 ANXA6 AP2B1 AP2M1 APEX1 APEX2 APOO APOOL APTX ARF5 ARG1 ARG2 ARGLU1 ARL2 ARL2BP ARL8B ARMC1 ARMC10 ARMCX1 ARMCX2 ARMCX3 ARMCX6 ARMS2 ASAH1 ASAH2 ASB9 ASPDH ASPNAT ASS1 ATAD1 ATAD3A ATAD3B ATCAY ATG2B ATG4D ATIC ATP13A1 ATP23 ATP5F1A ATP5F1B ATP5F1C ATP5F1D ATP5F1E ATP5IF1 ATP5MC1 ATP5MC2 ATP5MC3 ATP5ME ATP5MF ATP5MF-PTCD1 ATP5MG ATP5MGL ATP5MJ ATP5MK ATP5PB ATP5PD ATP5PF ATP5PO ATP6V1A ATP7B ATPAF1 ATPAF2 ATPSCKMT ATRNL1 AUH AURKAIP1 BAD BAG2 BAG5 BAIAP3 BAK1 BAX BBC3 BBOX1 BCAT1 BCAT2 BCKDHA BCKDHB BCKDK BCL2 BCL2A1 BCL2L1 BCL2L10 BCL2L11 BCL2L13 BCL2L2 BCLAF3 BCO2 BCS1L BDH1 BID BIK BLID BLOC1S1 BLOC1S2 BLTP3A BLTP3B BNIP1 BNIP3 BNIP3L BOK BOLA1 BOLA3 BPHL BPNT1 BRI3BP BRINP3 BSG C14orf119 C15orf61 C15orf62 C19orf12 C1QBP C2orf69 C5orf63 C6orf136 C8orf82 CA5A CA5B CALR CALU CANX CAPN10 CAPRIN2 CARD19 CARS2 CASP3 CASP8 CASP9 CAT CBR3 CBR4 CCDC127 CCDC182 CCDC191 CCDC51 CCDC90B CCS CCT6A CCT7 CD38 CDC25C CDIPT CDK1 CDK5RAP1 CEBPZOS CEND1 CEP89 CERK CFAP91 CHCHD1 CHCHD10 CHCHD2 CHCHD3 CHCHD4 CHCHD5 CHCHD6 CHCHD7 CHDH CHPT1 CIBAR1 CIMAP2 CISD1 CISD2 CISD3 CKMT1A CKMT1B CKMT2 CLIC1 CLIC4 CLIC5 CLPB CLPP CLPX CLTC CLUH CLYBL CMC1 CMC2 CMC4 CMPK2 CNKSR3 CNP CNPY2 COA1 COA3 COA4 COA5 COA6 COA7 COA8 COASY COMT COMTD1 COQ10A COQ10B COQ2 COQ3 COQ4 COQ5 COQ6 COQ7 COQ8A COQ8B COQ9 COX10 COX11 COX14 COX15 COX16 COX17 COX18 COX19 COX20 COX4I1 COX4I2 COX5A COX5B COX6A1 COX6A2 COX6B1 COX6B2 COX6C COX7A1 COX7A2 COX7A2L COX7B COX7B2 COX7C COX8A COX8C COXFA4 COXFA4L2 COXFA4L3 CPOX CPS1 CPT1A CPT1B CPT1C CPT2 CRACDL CRAT CREB1 CRLS1 CROT CRY1 CRYAB CRYZ CS CSE1L CSKMT CTPS2 CTU1 CTU2 CUEDC1 CUL2 CUTA CYB5A CYB5B CYB5R1 CYB5R3 CYBC1 CYC1 CYCS CYP11A1 CYP11B1 CYP11B2 CYP1A1 CYP24A1 CYP27A1 CYP27B1 D2HGDH DACT2 DAOA DAP3 DARS2 DBI DBT DCAF5 DCAKD DCXR DDIT4 DDOST DDT DDX28 DDX3X DECR1 DELE1 DENND2D DEPP1 DEPTOR DGLUCY DGUOK DHFR2 DHODH DHRS1 DHRS2 DHRS3 DHRS4 DHRS7 DHRS7B DHTKD1 DHX30 DHX32 DIABLO DISC1 DLAT DLD DLST DMAC1 DMAC2 DMAC2L DMGDH DMPK DNA2 DNAAF9 DNAJA1 DNAJA3 DNAJC11 DNAJC15 DNAJC19 DNAJC28 DNAJC30 DNAJC4 DNAJC5 DNLZ DNM1L DNM3 DNMT1 DNMT3A DOCK8 DOK4 DOK6 DPYSL4 DTNB DTYMK DUS2 DUSP18 DUSP21 DUSP26 DUT EARS2 ECH1 ECHDC1 ECHDC2 ECHDC3 ECHS1 ECI1 ECI2 ECSIT EEF1B2 EEF1G EEF2 EFHD1 EHHADH EIF4EBP2 ELAC2 EMC2 EMC8 ENDOG ENO1 ENOSF1 ENTREP2 EPDR1 EPHX2 EPRS1 ERAL1 ERCC6L2 ESR2 ESYT1 ETF1 ETFA ETFB ETFBKMT ETFDH ETFRF1 ETHE1 EVI5L EXD2 EXOG FAAH FABP1 FADS1 FADS2 FAHD1 FAHD2A FAHD2B FAM162A FAM171B FAM185A FAM194C FAM222A FANCG FARS2 FASN FASTK FASTKD1 FASTKD2 FASTKD3 FASTKD4 FASTKD5 FBXL12 FBXL4 FBXO17 FDPS FDX1 FDX2 FDXR FECH FEN1 FGFR1OP2 FH FHIT FHL1 FIS1 FKBP10 FKBP11 FKBP2 FKBP4 FKBP8 FLAD1 FLVCR1 FMC1 FOXRED1 FPGS FSIP2 FTH1 FTL FTMT FUNDC1 FUNDC2 FXN G0S2 GADD45GIP1 GALK2 GANAB GAPDH GARS1 GATB GATC GATD3 GATM GCAT GCDH GCSH GDAP1 GDAP1L1 GDPD1 GFER GFM1 GFM2 GGPS1 GHITM GJA1 GK GK2 GLDC GLOD4 GLOD5 GLRX2 GLRX5 GLS GLS2 GLUD1 GLUD2 GLUL GLYAT GLYCTK GM2A GMFB GMPPB GMPR GNB1 GNG5 GOLPH3 GOT2 GPAM GPAT2 GPD1 GPD2 GPT2 GPX1 GPX4 GRAMD4 GRHPR GRPEL1 GRPEL2 GRSF1 GSE1 GSR GSTA4 GSTK1 GSTM4 GSTP1 GSTZ1 GTPBP10 GTPBP3 GTPBP6 GTPBP8 GUF1 GUK1 HACD3 HACL2 HADH HADHA HADHB HAGH HAO2 HARS2 HAX1 HCCS HDDC2 HDHD3 HDHD5 HEATR1 HEATR6 HEBP1 HELZ2 HEMK1 HIBADH HIBCH HIGD1A HIGD2A HINT1 HINT2 HINT3 HK1 HK2 HK3 HKDC1 HMGCL HMGCS2 HNRNPK HOGA1 HPDL HRK HSCB HSD17B10 HSD17B4 HSD17B8 HSD3B2 HSDL1 HSDL2 HSP90AA1 HSP90AB1 HSP90B1 HSPA1A HSPA5 HSPA8 HSPA9 HSPB1 HSPD1 HSPE1 HTATIP2 HTD2 HTRA2 HYOU1 IARS2 IBA57 ICA1L IDE IDH1 IDH2 IDH3A IDH3B IDH3G IDI1 IDNK IER5L IFI27 IFI6 IFIT3 IMMP1L IMMP2L IMMT IMPA2 ISCA1 ISCA2 ISCU ISOC2 ITGA3 IVD KARS1 KCNJ1 KCNJ11 KCNMA1 KGD4 KIAA0930 KIAA1191 KIAA2013 KIF1B KLHDC9 KLHL29 KLK6 KMO KRT5 KYAT1 KYAT3 L2HGDH LACTB LACTB2 LAMC1 LAMTOR3 LAP3 LARS2 LDHAL6B LDHB LDHD LETM1 LETM2 LETMD1 LIAS LIG3 LIPT1 LIPT2 LMAN1 LONP1 LRPPRC LRRC10 LRRC24 LRRC28 LRRC59 LRRK1 LRRK2 LSS LYPLA1 LYPLAL1 LYRM1 LYRM2 LYRM4 LYRM7 LYRM9 LYSMD2 M1AP MACROD1 MAIP1 MALSU1 MAOA MAOB MAPK1 MAPK11 MAPK12 MAPK3 MARCHF5 MARS2 MAVS MCAT MCCC1 MCCC2 MCCD1 MCEE MCL1 MCRIP2 MCU MCUB MCUR1 MDH2 ME2 ME3 MECR METAP1D METTL15 METTL17 METTL4 METTL5 METTL8 METTL9 MFF MFN1 MFN2 MGARP MGME1 MGST1 MGST3 MICOS10 MICOS13 MICU1 MICU2 MICU3 MIEF1 MIEF2 MIGA1 MIGA2 MIMS1 MIMS2 MIPEP MISO1 MIX23 MLEC MLX MLXIP MLYCD MMAA MMAB MMACHC MMADHC MMUT MOBP MOCS1 MOGS MORN1 MPC1 MPC1L MPC2 MPG MPST MPV17 MPV17L MPV17L2 MRM1 MRM2 MRM3 MRPL1 MRPL10 MRPL11 MRPL12 MRPL13 MRPL14 MRPL15 MRPL16 MRPL17 MRPL18 MRPL19 MRPL2 MRPL20 MRPL21 MRPL22 MRPL23 MRPL24 MRPL27 MRPL28 MRPL3 MRPL30 MRPL32 MRPL33 MRPL34 MRPL35 MRPL36 MRPL37 MRPL38 MRPL39 MRPL4 MRPL40 MRPL41 MRPL42 MRPL43 MRPL44 MRPL45 MRPL46 MRPL47 MRPL48 MRPL49 MRPL50 MRPL51 MRPL52 MRPL53 MRPL54 MRPL55 MRPL57 MRPL58 MRPL9 MRPS10 MRPS11 MRPS12 MRPS14 MRPS15 MRPS16 MRPS17 MRPS18A MRPS18B MRPS18C MRPS2 MRPS21 MRPS22 MRPS23 MRPS24 MRPS25 MRPS26 MRPS27 MRPS28 MRPS30 MRPS31 MRPS33 MRPS34 MRPS35 MRPS5 MRPS6 MRPS7 MRPS9 MRRF MRS2 MSRA MSRB2 MSRB3 MSTO1 MT-ATP6 MT-ATP8 MT-CO1 MT-CO2 MT-CO3 MT-CYB MT-ND1 MT-ND2 MT-ND3 MT-ND4 MT-ND4L MT-ND5 MT-ND6 MTARC1 MTARC2 MTCH1 MTCH2 MTCP1 MTERF1 MTERF2 MTERF3 MTERF4 MTFMT MTFP1 MTFR1 MTFR1L MTFR2 MTG1 MTG2 MTHFD1 MTHFD1L MTHFD2 MTHFD2L MTHFS MTIF2 MTIF3 MTO1 MTPAP MTRES1 MTRF1 MTRF1L MTRFR MTX1 MTX2 MTX3 MUL1 MUTYH MYCBP MYG1 MYH10 MYH9 MYL10 MYL6 MYO19 MYOM2 NADK2 NAGS NAPG NARS2 NAV2 NAXD NAXE NBR1 NDUFA1 NDUFA10 NDUFA11 NDUFA12 NDUFA13 NDUFA2 NDUFA3 NDUFA5 NDUFA6 NDUFA7 NDUFA8 NDUFA9 NDUFAB1 NDUFAF1 NDUFAF2 NDUFAF3 NDUFAF4 NDUFAF5 NDUFAF6 NDUFAF7 NDUFAF8 NDUFB1 NDUFB10 NDUFB11 NDUFB2 NDUFB3 NDUFB4 NDUFB5 NDUFB6 NDUFB7 NDUFB8 NDUFB9 NDUFC1 NDUFC2 NDUFS1 NDUFS2 NDUFS3 NDUFS4 NDUFS5 NDUFS6 NDUFS7 NDUFS8 NDUFV1 NDUFV2 NDUFV3 NEU4 NFS1 NFU1 NGB NGRN NIF3L1 NIPSNAP1 NIPSNAP2 NIPSNAP3A NIPSNAP3B NIT1 NIT2 NKTR NLN NLRX1 NME1 NME1-NME2 NME3 NME4 NME6 NMNAT3 NNT NOA1 NOCT NOL3 NOL7 NOMO1 NOX4 NQO1 NR3C1 NRDC NSUN2 NSUN3 NSUN4 NT5DC2 NT5DC3 NT5M NTHL1 NUBPL NUCB2 NUDT13 NUDT19 NUDT2 NUDT5 NUDT6 NUDT8 NUDT9 OAS1 OAT OCIAD1 OCIAD2 OGDH OGDHL OGG1 OGT OMA1 OPA1 OPA3 OSBPL1A OSGEPL1 OTC OTULIN OTX2 OXA1L OXCT1 OXCT2 OXLD1 OXNAD1 OXR1 OXSM P2RY1 P2RY12 P4HA1 P4HB PABPC5 PACS2 PAICS PAIP2B PAK5 PAM16 PANK2 PAPSS1 PAPSS2 PARK7 PARL PARP1 PARS2 PC PCBD2 PCCA PCCB PCK2 PCMT1 PDE12 PDE2A PDF PDHA1 PDHA2 PDHB PDHX PDIA3 PDK1 PDK2 PDK3 PDK4 PDP1 PDP2 PDPR PDSS1 PDSS2 PET100 PET117 PEX11B PGAM5 PGAP4 PGK1 PGRMC2 PGS1 PHB1 PHB2 PHKA1 PHYH PHYHIPL PHYKPL PICK1 PIF1 PIGBOS1 PIN4 PINK1 PISD PITRM1 PJVK PKM PLD6 PLGRKT PLIN5 PLPBP PLSCR3 PMAIP1 PMPCA PMPCB PNKD PNKP PNPLA4 PNPLA8 PNPO PNPT1 POLB POLDIP2 POLG POLG2 POLQ POLRMT POR PPA2 PPIB PPIF PPM1K PPOX PPP1CC PPP1R12B PPP1R14A PPP1R15A PPP1R27 PPTC7 PRDX1 PRDX2 PRDX3 PRDX4 PRDX5 PRDX6 PRELID1 PRELID2 PRELID3A PRELID3B PREPL PRIMPOL PRKACA PRKCA PRKCE PRKN PRODH PRODH2 PRORP PRR5L PRSS35 PRUNE2 PRXL2A PSAP PSEN1 PSMB3 PSTK PTCD1 PTCD2 PTCD3 PTCHD4 PTGES2 PTGR3 PTPMT1 PTPN11 PTRH1 PTRH2 PTS PUS1 PUS10 PUSL1 PXMP2 PXMP4 PYCARD PYCR1 PYCR2 PYROXD2 PYURF QDPR QRSL1 QSOX2 QTRT1 QTRT2 RAB10 RAB11B RAB11FIP5 RAB1B RAB21 RAB24 RAB32 RAB35 RAB3A RAB3D RAB40AL RAB5C RAB5IF RAB7A RACK1 RAD51 RAD51C RAI14 RALA RANBP6 RAP1B RARS1 RARS2 RBFA RCC1L RCN2 RDH13 RDH14 RECQL4 REM1 REXO2 RFK RHOA RHOT1 RHOT2 RICTOR RIDA RIMS3 RIPK3 RMDN1 RMDN3 RMND1 RNASEH1 RNASEL RNF144B RNF185 ROMO1 RPIA RPL10 RPL10A RPL13 RPL18 RPL18A RPL23 RPL3 RPL30 RPL31 RPL32 RPL34 RPL35A RPL36 RPL4 RPL5 RPL6 RPL7 RPL8 RPLP0 RPLP2 RPN1 RPN2 RPS10 RPS13 RPS14 RPS15A RPS16 RPS17 RPS18 RPS19 RPS3 RPS6KA6 RPS6KB1 RPS8 RPS9 RPUSD2 RPUSD3 RPUSD4 RRBP1 RSAD1 RTKN RTL10 RTN4IP1 RUNDC3B RUVBL2 SACM1L SAMM50 SAR1A SAR1B SARDH SARM1 SARS2 SAT2 SCARB2 SCCPDH SCO1 SCO2 SCP2 SDHA SDHAF1 SDHAF2 SDHAF3 SDHAF4 SDHB SDHC SDHD SDR39U1 SDSL SECISBP2 SELENOO SEPTIN4 SERAC1 SERHL2 SETD9 SFXN1 SFXN2 SFXN3 SFXN4 SFXN5 SH3BP5 SH3GLB1 SHC1 SHMT2 SIAH3 SIRT3 SIRT4 SIRT5 SLC11A2 SLC22A4 SLC25A1 SLC25A10 SLC25A11 SLC25A12 SLC25A13 SLC25A14 SLC25A15 SLC25A16 SLC25A18 SLC25A19 SLC25A2 SLC25A20 SLC25A21 SLC25A22 SLC25A23 SLC25A24 SLC25A25 SLC25A26 SLC25A27 SLC25A28 SLC25A29 SLC25A3 SLC25A30 SLC25A31 SLC25A32 SLC25A33 SLC25A34 SLC25A35 SLC25A36 SLC25A37 SLC25A38 SLC25A39 SLC25A4 SLC25A40 SLC25A41 SLC25A42 SLC25A43 SLC25A44 SLC25A45 SLC25A46 SLC25A47 SLC25A48 SLC25A5 SLC25A51 SLC25A52 SLC25A53 SLC25A6 SLC27A1 SLC27A2 SLC27A3 SLC30A9 SLC35B3 SLC35E1 SLC35F6 SLC37A4 SLC44A1 SLC44A5 SLC8A3 SLC8B1 SLC9A6 SLC9B2 SLIRP SLIT3 SMCP SMDT1 SMIM12 SMIM20 SMIM8 SMURF1 SMYD5 SNAP29 SNCA SND1 SNPH SOD1 SOD2 SPART SPATA18 SPATA19 SPATA20 SPATA2L SPCS2 SPG7 SPHK2 SPHKAP SPIRE1 SPNS1 SPR SPRYD4 SPSB3 SPTLC2 SQOR SRBD1 SRC SRPRB SSBP1 SSR4 STAR STARD13 STARD7 STAT3 STOM STOML2 STX17 STXBP1 STYXL1 SUCLA2 SUCLG1 SUCLG2 SUGCT SUOX SUPV3L1 SURF1 SYBU SYNJ2BP TACO1 TAF3 TAL2 TAMM41 TANC2 TANGO2 TARS2 TAT TBC1D15 TBC1D32 TBC1D9 TBC1D9B TCAIM TCHP TCIRG1 TDRD7 TDRKH TECR TEFM TERT TEX47 TFAM TFB1M TFB2M TFRC THAP3 THEM4 THEM5 THG1L THNSL1 TIMCC TIMM10 TIMM10B TIMM13 TIMM17A TIMM17B TIMM21 TIMM22 TIMM23 TIMM23B TIMM29 TIMM44 TIMM50 TIMM8A TIMM8B TIMM9 TIMMDC1 TK2 TM9SF4 TMBIM6 TMED10 TMED9 TMEM11 TMEM126A TMEM126B TMEM141 TMEM143 TMEM144 TMEM14C TMEM160 TMEM177 TMEM186 TMEM205 TMEM223 TMEM242 TMEM256 TMEM263 TMEM65 TMEM69 TMEM70 TMLHE TMTC1 TMTC3 TMX1 TMX2 TOMM20 TOMM20L TOMM22 TOMM34 TOMM40 TOMM40L TOMM5 TOMM6 TOMM7 TOMM70 TOP1MT TOP3A TP53AIP1 TPI1 TPP1 TRABD TRAF6 TRAP1 TRIAP1 TRIM42 TRIT1 TRMT1 TRMT10C TRMT11 TRMT2B TRMT5 TRMT61B TRMU TRNT1 TRPC4AP TRUB2 TSFM TSPO TSPOAP1 TST TSTD1 TTC19 TTC24 TTC32 TUBA1A TUBB TUBB3 TUFM TUSC2 TUSC3 TWNK TXN2 TXNDC12 TXNRD1 TXNRD2 TYMP TYMS UBA1 UBE2H UBE2N UBE3B UBIAD1 UBL4B UCP1 UCP2 UCP3 UNG UQCC1 UQCC2 UQCC3 UQCC4 UQCC5 UQCR10 UQCR11 UQCRB UQCRC1 UQCRC2 UQCRFS1 UQCRH UQCRQ USP30 USP34 USP42 USP54 USP9Y VAMP1 VAPB VARS1 VARS2 VAT1 VDAC1 VDAC2 VDAC3 VIM VPS13A VPS13D VRK2 VWA8 WARS2 WASF1 WDR31 WDR81 WSB1 WSCD1 WSCD2 XAF1 XPNPEP3 XRCC3 YARS2 YBEY YIF1B YJEFN3 YME1L1 YRDC YWHAE YWHAH YWHAQ YWHAZ ZBED8 ZDHHC8 ZNG1B ZZEF1
